Paper: PMC6476921 (part 3 of 3)
Source: Rummagene, which extracts columns of genes from supplementary tables. Genes are given as human symbols even where the study used another organism, and not in the table's order.

Column: Data_Sheet_1.xlsx-Nuclear-enriched_proteomics-Unnamed_0
Caption: lysates, and nuclear and cytoplasmic fractions from VICs cultured in NM, OM, or PM (**Supplemental Data File 1**)  Click here for additional data file
Genes (2060): AAK1, AAMDC, AARS1, ABCC1, ABCC3, ABCD1, ABCD3, ABCE1, ABCF1, ABCF2, ABHD14B, ABLIM1, ABR, ACAA1, ACAA2, ACACA, ACAD9, ACADS, ACADVL, ACAP2, ACAT1, ACAT2, ACBD3, ACIN1, ACLY, ACO1, ACO2, ACOT2, ACOT7, ACOT9, ACP1, ACSL3, ACTA2, ACTB, ACTBL2, ACTL6A, ACTN1, ACTN4, ACTR1A, ACTR3, ADAM10, ADAM9, ADAR, ADD1, ADD3, ADH1B, ADH5, ADIRF, ADK, ADNP, ADPRS, ADRA2A, ADRM1, ADSS2, AFAP1, AGFG1, AGL, AGO2, AGPS, AHCTF1, AHCY, AHCYL1, AHNAK, AHNAK2, AHR, AHSA1, AHSG, AIFM1, AIMP1, AIP, AK1, AK2, AK3, AK4, AKAP12, AKAP8L, AKR1A1, AKR1B1, AKR1C2, AKR1C3, AKR7A2, ALAD, ALB, ALCAM, ALDH16A1, ALDH18A1, ALDH1A1, ALDH1A3, ALDH1B1, ALDH1L1, ALDH1L2, ALDH2, ALDH3A1, ALDH3A2, ALDH4A1, ALDH6A1, ALDH7A1, ALDH9A1, ALDOA, ALDOC, ALG5, ALPL, ALYREF, AMPD2, ANK3, ANKFY1, ANKRD44, ANO6, ANP32A, ANP32B, ANP32E, ANPEP, ANTXR1, ANXA1, ANXA11, ANXA2, ANXA3, ANXA4, ANXA5, ANXA6, ANXA7, AP1M1, AP2A1, AP2A2, AP2B1, AP2M1, AP3B1, AP3D1, AP3S1, APEH, APEX1, API5, APMAP, APOL2, APOOL, APP, APPL1, APPL2, APRT, ARCN1, ARF3, ARF4, ARF5, ARFGAP1, ARFGAP2, ARFGAP3, ARFIP1, ARHGAP1, ARHGAP17, ARHGAP18, ARHGDIA, ARHGEF17, ARHGEF2, ARHGEF7, ARL3, ARL6IP5, ARL8A, ARMCX2, ARMCX3, ARPC1B, ARPC2, ARPC3, ARPC4, ARPC5L, ARSA, ARSB, ASAH1, ASCC3, ASNS, ASPH, ASPSCR1, ASS1, ATAD3A, ATG3, ATIC, ATM, ATOX1, ATP13A1, ATP1A1, ATP1B1, ATP1B3, ATP2A2, ATP2B4, ATP2C1, ATP5F1A, ATP5F1B, ATP5F1C, ATP5F1D, ATP5ME, ATP5PB, ATP5PD, ATP5PF, ATP5PO, ATP6V0A1, ATP6V0D1, ATP6V1A, ATP6V1B2, ATP6V1G1, ATXN10, ATXN2, ATXN2L, B2M, BABAM1, BAG2, BAG3, BANF1, BASP1, BAX, BAZ1B, BCAM, BCAP29, BCAP31, BCAR1, BCAS2, BCL2L2, BCL9L, BCLAF1, BDH2, BGN, BICC1, BID, BKGD, BLVRA, BLVRB, BPNT1, BSG, BST1, BUB3, BZW1, C1orf198, CACNA2D1, CACYBP, CAD, CALB2, CALD1, CALM2, CALR, CALU, CAMK2D, CAND1, CANX, CAP1, CAP2, CAPG, CAPN1, CAPN2, CAPNS1, CAPRIN1, CAPS, CAPZA1, CAPZA2, CAPZB, CARMIL1, CARS1, CAST, CAT, CAV1, CAVIN1, CAVIN2, CAVIN3, CBR1, CBX1, CBX3, CBX5, CCAR1, CCAR2, CCDC102A, CCDC124, CCDC22, CCDC47, CCDC50, CCDC6, CCDC80, CCDC86, CCN1, CCN2, CCNK, CCNYL1, CCS, CCT2, CCT3, CCT4, CCT5, CCT6A, CCT7, CCT8, CD14, CD2BP2, CD44, CD47, CD59, CD9, CD99, CDC37, CDC42, CDC42BPA, CDC42BPB, CDC42EP1, CDC42EP4, CDC5L, CDH11, CDH13, CDK11B, CDK5, CDK5RAP3, CDKN2AIP, CDV3, CEMIP, CEP170, CERCAM, CES1, CFH, CFL1, CGGBP1, CGNL1, CGREF1, CHAMP1, CHCHD3, CHD4, CHID1, CHMP4B, CHMP5, CHORDC1, CIRBP, CISD1, CKAP4, CKAP5, CKB, CLCC1, CLIC1, CLIC4, CLINT1, CLIP1, CLPTM1, CLTA, CLTB, CLTC, CLU, CMAS, CMBL, CMPK1, CNBP, CNDP2, CNN1, CNN2, CNN3, CNOT1, CNOT12, CNP, COA3, COL12A1, COL14A1, COL16A1, COL1A1, COL1A2, COL3A1, COL4A1, COL4A2, COL5A1, COL5A2, COL6A1, COL6A2, COL6A3, COMT, COPA, COPB1, COPB2, COPE, COPG1, COPS2, COPS3, COPS4, COPS6, COPS8, COPZ1, COPZ2, CORO1B, CORO1C, COTL1, COX4I1, COX5A, COX5B, COX6C, COX7A2, CPNE1, CPNE3, CPOX, CPQ, CPSF1, CPSF2, CPSF6, CPSF7, CPT1A, CRAT, CREB1, CREBBP, CRELD1, CRIP2, CRK, CRKL, CRLF1, CRTAP, CRYAB, CRYZ, CS, CSDE1, CSE1L, CSNK2A1, CSRP1, CSRP2, CSTB, CTNNA1, CTNNAL1, CTNNB1, CTNNBL1, CTNND1, CTPS1, CTSA, CTSB, CTSD, CTSZ, CTTN, CUL2, CUL3, CUL4B, CUX1, CYB5A, CYB5R3, CYBRD1, CYCS, CYFIP1, CYP1B1, CYP51A1, CYTH3, DAAM1, DAB2, DAPK1, DAPK3, DARS1, DAZAP1, DBI, DBN1, DCD, DCTN1, DCTN2, DCTN4, DCTN5, DDAH1, DDAH2, DDB1, DDI2, DDOST, DDR2, DDRGK1, DDT, DDX1, DDX17, DDX19B, DDX21, DDX23, DDX39B, DDX3X, DDX42, DDX46, DDX5, DDX6, DECR1, DEK, DENR, DEPTOR, DFFA, DGKA, DHCR24, DHCR7, DHRS7, DHX15, DHX16, DHX30, DHX9, DIABLO, DIDO1, DIS3, DKC1, DLAT, DLD, DLG1, DLST, DNAJA1, DNAJB1, DNAJB11, DNAJB2, DNAJB4, DNAJC1, DNAJC10, DNAJC13, DNAJC3, DNAJC8, DNAJC9, DNASE2, DNM1L, DNM2, DNMBP, DNMT1, DNPEP, DOCK5, DOCK7, DPP3, DPP4, DPP7, DPP9, DPYSL2, DPYSL3, DRG1, DSTN, DTD1, DTX3L, DYNC1H1, DYNC1I2, DYNC1LI1, DYNC1LI2, DYNLL1, DYNLRB1, ECE1, ECH1, ECHDC1, ECHS1, ECI1, ECPAS, EDC4, EDF1, EEA1, EEF1A1, EEF1B2, EEF1G, EEF2, EFEMP1, EFTUD2, EGFR, EHBP1, EHBP1L1, EHD1, EHD2, EHD4, EIF1AY, EIF2A, EIF2S1, EIF2S2, EIF2S3, EIF3A, EIF3B, EIF3C, EIF3D, EIF3E, EIF3F, EIF3I, EIF3J, EIF3K, EIF3L, EIF4A1, EIF4A3, EIF4B, EIF4G1, EIF4G2, EIF4H, EIF5, EIF5A, EIF5B, EIF6, ELAVL1, ELF1, ELMO2, ELOC, EMC2, EMC4, EMD, EML3, EML4, ENAH, ENDOD1, ENG, ENO1, ENO2, EOGT, EPB41L2, EPHA2, EPHX1, EPN1, EPRS1, EPS15, EPS15L1, EPS8, ERC1, ERCC6, ERH, ERLIN1, ERLIN2, ERO1A, ERP29, ERP44, ESD, ESYT1, ESYT2, ETF1, ETFA, ETFB, ETHE1, EWSR1, EXOC1, EXOC2, EXOC4, EXOC6B, EXOC7, EXOSC2, EZR, FABP3, FABP5, FADS2, FAHD2A, FAM114A1, FAM120A, FAM177A1, FAM234A, FAM3C, FAM50A, FAP, FARP1, FARSA, FARSB, FAS, FASN, FAU, FBL, FBLIM1, FBLN2, FBN1, FDPS, FEN1, FERMT2, FERMT3, FGD4, FGF2, FHIP2A, FHL1, FHL2, FHL3, FILIP1L, FIP1L1, FKBP10, FKBP11, FKBP15, FKBP2, FKBP3, FKBP4, FKBP8, FKBP9, FLG2, FLII, FLNA, FLNB, FLNC, FLOT1, FMR1, FN1, FNDC3B, FSCN1, FSTL1, FTH1, FTL, FTSJ3, FUBP1, FUBP3, FUS, FXR1, FXR2, FYCO1, G3BP1, G3BP2, G6PD, GAA, GAB1, GALK1, GALM, GALNT1, GALNT2, GANAB, GAP43, GAPDH, GART, GAS6, GATA6, GATAD2A, GATAD2B, GBA1, GBE1, GBF1, GBP1, GCLM, GCN1, GDI1, GDI2, GET3, GFAP, GFPT1, GFPT2, GGCT, GGT5, GIGYF2, GIPC1, GJA1, GLB1, GLG1, GLIPR2, GLOD4, GLRX, GLRX3, GLS, GLUD1, GLUL, GMFB, GMPPA, GMPPB, GMPS, GNA11, GNA13, GNAI2, GNAQ, GNAS, GNB1, GNB2, GNG12, GNL3, GNS, GOLGA2, GOLGA3, GOLGB1, GOLIM4, GOLPH3, GOLT1B, GOPC, GORASP2, GOT1, GOT2, GPD2, GPI, GPKOW, GPN1, GPS1, GPX1, GPX8, GRB2, GRHPR, GRN, GRPEL1, GSDME, GSN, GSPT1, GSR, GSS, GSTK1, GSTM2, GSTM3, GSTO1, GSTP1, GTF2I, GUSB, GYG1, H1-0, H1-10, H1-3, H1-5, H2AC11, H2BC18, H4C1, HACD3, HADH, HADHA, HADHB, HAGH, HARS1, HBA1, HBB, HCFC1, HDGF, HDGFL2, HDGFL3, HDLBP, HEBP1, HEBP2, HECTD1, HECW2, HEXA, HEXB, HGS, HIBADH, HINT1, HK1, HLA-A, HM13, HMGA1, HMGA2, HMGB1, HMGB2, HMGCL, HMGCS1, HMGN1, HMGN2, HMGN3, HMOX2, HNRNPA0, HNRNPA1, HNRNPA2B1, HNRNPA3, HNRNPAB, HNRNPC, HNRNPD, HNRNPDL, HNRNPF, HNRNPH1, HNRNPH2, HNRNPH3, HNRNPK, HNRNPL, HNRNPLL, HNRNPM, HNRNPR, HNRNPU, HNRNPUL1, HNRNPUL2, HOOK3, HP1BP3, HPRT1, HRNR, HSD17B10, HSD17B12, HSD17B4, HSP90AA1, HSP90AB1, HSP90B1, HSPA12A, HSPA1A, HSPA2, HSPA4, HSPA5, HSPA8, HSPA9, HSPB1, HSPB6, HSPD1, HSPE1, HSPG2, HSPH1, HTATSF1, HUWE1, HYOU1, IAH1, IARS1, IARS2, ICAM1, IDE, IDH1, IDH2, IDH3A, IDUA, IER3IP1, IFI16, IGBP1, IGF2BP3, IGFBP2, IGFBP4, IGFBP5, IGFBP7, IKBIP, IKBKG, ILF2, ILF3, ILK, IMMT, IMPACT, IMPDH2, INF2, IPO5, IPO7, IPO8, IQGAP1, IRAG1, IRF2BP1, IRF2BP2, IRF2BPL, IST1, ISYNA1, ITGA1, ITGA11, ITGA2, ITGA3, ITGA5, ITGA7, ITGA8, ITGAV, ITGB1, ITGB5, ITGBL1, ITIH2, ITSN1, IVD, IWS1, JCAD, JCHAIN, JUP, KANK2, KARS1, KCTD12, KGD4, KHDRBS1, KHSRP, KIF1C, KIF2A, KIF5B, KLC1, KPNA1, KPNA2, KPNB1, KRI1, KRT1, KRT10, KRT14, KRT16, KRT18, KRT19, KRT2, KRT5, KRT6A, KRT7, KRT8, KRT9, KTN1, KYAT3, L3HYPDH, LACTB, LAMA5, LAMB1, LAMB2, LAMC1, LAMP1, LANCL2, LAP3, LARP4, LARP7, LARS1, LASP1, LCN1, LDB3, LDHA, LDHB, LEMD2, LEMD3, LETM1, LGALS1, LGALS3, LGALS3BP, LGMN, LIG3, LIMA1, LIMCH1, LIMS1, LIMS2, LIN7C, LMAN1, LMAN2, LMCD1, LMNA, LMNB1, LMNB2, LMOD1, LONP1, LOX, LPCAT1, LPP, LRP1, LRPAP1, LRPPRC, LRRC47, LRRC59, LRRFIP1, LRRFIP2, LSM3, LSS, LTA4H, LTBP2, LTF, LUC7L2, LUC7L3, LUZP1, LXN, LYPLA1, LZTFL1, M6PR, MACF1, MACROH2A1, MAGED2, MALT1, MAN2A1, MAN2B2, MANF, MAOA, MAOB, MAP1A, MAP1B, MAP1S, MAP2K3, MAP4, MAP4K4, MAP7D1, MAPK1, MAPK3, MAPRE1, MAPRE2, MARCKS, MARCKSL1, MAT2A, MATR3, MBOAT7, MCM3, MCTS1, MDH1, MDH2, ME1, MECP2, MEGF6, MELTF, MESD, METAP1, METAP2, MFGE8, MGARP, MGST1, MIA3, MICAL1, MICAL2, MICALL2, MID1, MINK1, MINPP1, MLEC, MOB1B, MOGS, MPC2, MPRIP, MRC2, MRE11, MRPL4, MRPS31, MSH3, MSN, MT-CO2, MTA2, MTAP, MTCH2, MTDH, MTHFD1, MTHFD1L, MTHFD2, MTPN, MTREX, MVP, MXRA7, MYBBP1A, MYCBP2, MYDGF, MYG1, MYH10, MYH11, MYH14, MYH9, MYL12A, MYL6, MYL9, MYLK, MYO18A, MYO1B, MYO1C, MYO1D, MYO1E, MYO6, MYO9B, MYOF, MYOZ2, NAA10, NACA, NADK2, NAGA, NAGK, NAMPT, NANS, NAP1L1, NAP1L4, NAPA, NARS1, NBN, NCBP1, NCEH1, NCK1, NCKAP1, NCLN, NCOA5, NDRG1, NDRG3, NDUFA5, NDUFA8, NDUFB10, NDUFB4, NDUFB8, NDUFB9, NDUFS1, NDUFS2, NDUFS3, NDUFS6, NDUFS8, NDUFV1, NDUFV2, NDUFV3, NECAP2, NEDD8-MDP1, NEK7, NEK9, NELFA, NELFB, NELFCD, NELFE, NENF, NES, NEU1, NEXN, NFASC, NFIB, NFIC, NFIX, NFU1, NHERF1, NHERF2, NHLRC2, NHP2, NIBAN1, NIBAN2, NID2, NIPSNAP1, NIPSNAP3A, NIT2, NME1, NMT1, NNMT, NNT, NOMO3, NONO, NOP10, NOP2, NOP56, NOP58, NPEPPS, NPLOC4, NPM1, NPTN, NQO1, NQO2, NRBP1, NSDHL, NSF, NSFL1C, NSUN2, NT5C2, NT5DC1, NT5E, NUCB1, NUCB2, NUCKS1, NUCLEOLIN, NUDC, NUDT21, NUDT5, NUDT9, NUFIP2, NUMA1, NUMB, NUMBL, NUP214, NUP35, NUP54, NUP88, NUP93, OAT, OCIAD1, OGDH, OGFR, OGT, OLA1, OPLAH, OSBPL10, OSBPL8, OSGEP, OTUB1, OXCT1, OXR1, OXSR1, P3H1, P3H3, P4HA1, P4HA2, P4HB, PA2G4, PABPC1, PABPC4, PACS1, PACSIN2, PAFAH1B1, PAFAH1B3, PAICS, PAK2, PALLD, PALM2AKAP2, PALMD, PAPSS1, PAPSS2, PARK7, PARP1, PARP4, PARVA, PAWR, PCBP1, PCBP2, PCK2, PCMT1, PCNA, PCNP, PCOLCE, PCYOX1, PCYT1A, PDAP1, PDCD4, PDCD5, PDCD6, PDCD6IP, PDE5A, PDGFRA, PDGFRB, PDHA1, PDHB, PDIA3, PDIA4, PDIA5, PDIA6, PDK3, PDLIM1, PDLIM2, PDLIM3, PDLIM4, PDLIM5, PDLIM7, PDP1, PDS5A, PDS5B, PDXK, PEA15, PEAK1, PEBP1, PEDS1, PFDN2, PFDN6, PFKL, PFKM, PFKP, PFN1, PFN2, PGAM1, PGD, PGK1, PGLS, PGM1, PGM2, PGM3, PGM5, PGRMC1, PGRMC2, PHB1, PHB2, PHF5A, PHF6, PHGDH, PHLDB1, PHPT1, PI4KA, PICALM, PITPNB, PITRM1, PKD2, PKHD1L1, PKM, PLA2G15, PLA2G4A, PLAA, PLAT, PLBD2, PLD3, PLEC, PLEKHO2, PLIN3, PLOD1, PLOD2, PLOD3, PLP2, PLPP3, PLS3, PLSCR3, PLSCR4, PLXNB2, PML, PMM2, PNKP, PNN, PNP, POFUT1, POGLUT3, POGZ, POLDIP3, POLR1C, POLR1G, POLR2A, POLR2E, POP1, PPA1, PPFIA1, PPFIBP1, PPIA, PPIB, PPIH, PPIL1, PPL, PPM1B, PPM1G, PPME1, PPP1CA, PPP1CB, PPP1R11, PPP1R12A, PPP1R12B, PPP1R12C, PPP1R13L, PPP1R14B, PPP1R18, PPP1R1B, PPP1R7, PPP2R1A, PPP2R2A, PPP2R5D, PPP3CA, PPP4R1, PPT1, PQBP1, PRCP, PRDX1, PRDX2, PRDX3, PRDX4, PRDX5, PRDX6, PREP, PRKAA1, PRKACA, PRKACB, PRKAR1A, PRKAR2A, PRKCA, PRKCSH, PRKD1, PRKDC, PRKG1, PRMT1, PRP4K, PRPF19, PRPF3, PRPF31, PRPF38B, PRPF4, PRPF40A, PRPF6, PRPF8, PRPS1, PRRC2A, PRRC2B, PRRC2C, PRRX1, PRUNE2, PSAP, PSAT1, PSIP1, PSMA1, PSMA3, PSMA4, PSMA5, PSMA6, PSMA7, PSMB1, PSMB4, PSMB5, PSMB6, PSMB7, PSMB9, PSMC1, PSMC2, PSMC3, PSMC4, PSMC5, PSMC6, PSMD1, PSMD10, PSMD11, PSMD12, PSMD13, PSMD14, PSMD2, PSMD3, PSMD4, PSMD5, PSMD6, PSMD9, PSME1, PSME2, PSMF1, PSPC1, PTBP1, PTCD3, PTGES3, PTGFRN, PTGIS, PTGR1, PTGS1, PTK2, PTMA, PTMS, PTP4A2, PTPA, PTPN1, PTPN11, PTPN12, PTPN23, PUF60, PUM1, PURA, PURB, PVR, PXDN, PXN, PYGB, PYGL, PYM1, QDPR, QKI, QNG1, RAB11B, RAB11FIP5, RAB12, RAB13, RAB14, RAB18, RAB1A, RAB23, RAB2A, RAB32, RAB35, RAB3GAP1, RAB5B, RAB5C, RAB7A, RAB8A, RAB8B, RABGAP1, RABGEF1, RAC1, RACK1, RAD23B, RAD50, RAI14, RALA, RALY, RAMAC, RAN, RANBP1, RANBP2, RANGAP1, RAP1B, RAPH1, RARS1, RBBP4, RBFOX2, RBM10, RBM14, RBM15, RBM25, RBM26, RBM28, RBM3, RBM34, RBM39, RBM4, RBM5, RBM8A, RBMS2, RBMX, RBPMS, RCC1, RCN1, RCN2, RCN3, RDX, RECK, RECQL, REEP5, RELA, RERE, REXO2, RFC1, RFC2, RFTN1, RHOA, RHOG, RIC8A, RMDN1, RNF20, RNH1, RNMT, RNPEP, RO60, ROCK1, ROCK2, RPA1, RPL10, RPL10A, RPL11, RPL12, RPL13, RPL13A, RPL14, RPL15, RPL17, RPL18, RPL18A, RPL19, RPL21, RPL22, RPL23, RPL23A, RPL24, RPL27, RPL27A, RPL28, RPL29, RPL3, RPL30, RPL31, RPL32, RPL34, RPL35, RPL35A, RPL36, RPL36AL, RPL38, RPL4, RPL5, RPL6, RPL7, RPL7A, RPL8, RPL9, RPLP0, RPLP2, RPN1, RPN2, RPRD2, RPS10, RPS11, RPS12, RPS14, RPS15, RPS15A, RPS16, RPS17, RPS18, RPS19, RPS2, RPS20, RPS21, RPS23, RPS24, RPS25, RPS26, RPS27, RPS27A, RPS27L, RPS28, RPS3, RPS3A, RPS4X, RPS5, RPS6, RPS8, RPS9, RPSA2, RRAGD, RRAS, RRBP1, RRM2B, RRP9, RSL1D1, RSU1, RTCB, RTN4, RTRAF, RUFY1, RUVBL1, RUVBL2, S100A10, S100A11, S100A13, S100A16, S100A4, S100A6, S100A9, SAE1, SAMHD1, SART1, SART3, SASH1, SBDS, SBF1, SCAF11, SCAF4, SCAF8, SCAMP1, SCAMP3, SCARB2, SCCPDH, SCFD1, SCP2, SCPEP1, SCRN1, SCYL1, SDF4, SDHA, SDHB, SEC13, SEC16A, SEC22B, SEC23A, SEC23IP, SEC24A, SEC24C, SEC24D, SEC31A, SEC61A1, SEC61B, SEC62, SEC63, SELENBP1, SEPHS1, SERBP1, SERF2, SERPINB1, SERPINB2, SERPINB6, SERPINB9, SERPINH1, SET, SETD7, SF1, SF3A1, SF3A3, SF3B1, SF3B2, SF3B3, SFPQ, SFXN1, SFXN3, SGSH, SGTA, SH3BGRL, SH3BGRL3, SH3D19, SH3GL1, SH3GLB1, SH3KBP1, SH3PXD2B, SHC1, SKIC2, SKIC3, SKP1, SLAIN2, SLC12A4, SLC16A1, SLC1A4, SLC1A5, SLC25A1, SLC25A10, SLC25A11, SLC25A13, SLC25A3, SLC25A5, SLC25A6, SLC26A4, SLC2A1, SLC3A2, SLC4A1AP, SLC4A2, SLC4A7, SLC7A5, SLIRP, SLIT3, SLK, SMARCA2, SMARCA4, SMARCC2, SMARCE1, SMC1A, SMC3, SMCHD1, SMTN, SNAP23, SNAP29, SND1, SNRNP200, SNRNP70, SNRPA, SNRPA1, SNRPB, SNRPC, SNRPD2, SNRPD3, SNRPF, SNTB2, SNW1, SNX1, SNX12, SNX18, SNX2, SNX3, SNX4, SNX9, SOD2, SORBS1, SORBS2, SORBS3, SORT1, SP100, SPAG9, SPARC, SPATS2L, SPCS1, SPCS2, SPCS3, SPECC1, SPECC1L, SPR, SPTAN1, SPTBN1, SPTLC1, SQOR, SQSTM1, SRI, SRM, SRP14, SRP68, SRP72, SRP9, SRPK1, SRPK2, SRPRA, SRPRB, SRRM1, SRRM2, SRRT, SRSF1, SRSF11, SRSF2, SRSF3, SRSF6, SRSF7, SRSF9, SSB, SSBP1, SSR1, SSR4, SSRP1, ST13, STAM, STARD5, STAT1, STAT2, STAT3, STAU1, STEAP4, STIM1, STIP1, STK24, STK38L, STMN1, STOM, STRAP, STRN3, STT3A, STT3B, STX12, STX7, STXBP1, STXBP3, SUB1, SUCLA2, SUCLG1, SUCLG2, SUGT1, SULT1A1, SUMF2, SUN1, SUPT16H, SUPT5H, SURF4, SUSD2, SVIL, SWAP70, SYNC, SYNCRIP, SYNE3, SYNM, SYNPO, SYNPO2, TAF15, TAGLN, TAGLN2, TALDO1, TAP1, TARDBP, TARS1, TBC1D10A, TBC1D15, TBC1D5, TBC1D9B, TBCA, TBCB, TBL2, TCEAL3, TCEAL4, TCERG1, TCF25, TCIRG1, TCOF1, TCP1, TERF2IP, TES, TFAM, TFG, TFRC, TGFB1I1, TGM2, TGOLN2, THBS1, THBS2, THBS3, THOP1, THRAP3, THY1, TIAL1, TICAM2, TIMM13, TIMM44, TINAGL1, TJP1, TJP2, TKFC, TKT, TLN1, TLN2, TM9SF1, TM9SF3, TMA7, TMED10, TMED4, TMED9, TMEM109, TMEM43, TMOD3, TMPO, TMSB4X, TMT1A, TMX3, TNPO1, TNS1, TNS3, TNXB, TOLLIP, TOM1, TOMM22, TOMM70, TOP1, TOP2B, TOR1A, TOR1AIP1, TOR1AIP2, TOX4, TP53BP1, TP53I11, TPD52L2, TPI1, TPM1, TPM2, TPM3, TPM4, TPP2, TPR, TPT1, TRA2A, TRA2B, TRAP1, TRAPPC3, TRIM25, TRIM28, TRIM56, TRIOBP, TRIP10, TRIP11, TRIP12, TRIP4, TRIP6, TRIR, TRMT1, TRMT112, TRMT1L, TRPV2, TSEN15, TSG101, TSLIG3A, TSLIG3B, TSN, TSNAX, TST, TTLL12, TUBA1C, TUBA4A, TUBB, TUBB2A, TUBB4B, TUBB6, TUFM, TWF1, TXLNA, TXN, TXNDC5, TXNL1, TXNRD1, TXNRD2, TYMP, U2AF1, U2AF2, UACA, UAP1, UBA1, UBA2, UBA3, UBA6, UBAP2L, UBE2D3, UBE2H, UBE2I, UBE2K, UBE2L3, UBE2M, UBE2N, UBL5, UBR4, UBR5, UBTF, UBXN1, UCHL1, UCHL3, UFC1, UFD1, UFL1, UFM1, UGDH, UGGT1, UGP2, UHRF2, UPF1, UQCRC1, UQCRC2, UROD, USO1, USP10, USP14, USP39, USP47, USP48, USP5, USP7, USP9X, UTRN, VAMP3, VAMP5, VAMP7, VAPA, VAPB, VARS1, VASP, VAT1, VBP1, VCAN, VCL, VCP, VDAC1, VDAC2, VDAC3, VIM, VPS26A, VPS33B, VPS35, VPS4A, VWA5A, WARS1, WASF2, WASHC5, WBP11, WDR1, WDR44, XPNPEP1, XPO1, XRCC1, XRCC5, XRCC6, XRN2, YAP1, YARS1, YBX1, YJEFN3, YKT6, YLPM1, YTHDF3, YWHAE, YWHAG, YWHAH, YWHAQ, YWHAZ, ZC3H11A, ZC3H4, ZC3H7A, ZC3HAV1, ZC3HC1, ZEB2, ZFR, ZHX2, ZMPSTE24, ZNF207, ZNF638, ZPR1, ZRANB2, ZYX
